Gene lists read by software from the paper's tables and supplementary files (Rummagene). Names were converted to human gene symbols, whatever the organism studied; row order is not kept.

Genes (10): CCR3, CCR5, CD27, CD28, CD38, CD69, CXCR3, FAS, NCAM1, SELL
Column: 011723.nxml--Markers
Caption: further characterize the maturation state of these ‘converted’ cells we compared their phenotypic markers (**Table II**)  Phenotypic Analysis of CD8 LinesHLA-DRCD69CD56CD38CD62LCCR5CCR3CXCR3CD45 R0CD45 RACD27CD28CD95

Paper: PMC2193712
